Source: Rummagene, which extracts columns of genes from supplementary tables. Genes are given as human symbols even where the study used another organism, and not in the table's order.

Genes (21): AKT1, APP, BCL2L1, CCND1, CTNNB1, GAPDH, HDAC1, HSP90AA1, HSP90AB1, MAPK1, MAPK3, MTOR, NFKB1, PIK3CA, PPARG, PRKCA, PTGS2, RELA, SIRT1, SRC, TNF
Column: 10020_2024_Article_1001.nxml-Table_1-Target

Genes (20): AKT1, APP, BCL2L1, CCND1, CTNNB1, HDAC1, HSP90AA1, HSP90AB1, MAPK1, MAPK3, MTOR, NFKB1, PIK3CA, PPARG, PRKCA, PTGS2, RELA, SIRT1, SRC, TNF
Column: 10020_2024_Article_1001.nxml-Table_2-Gene_name; 10020_2024_Article_1001.nxml-Table_3-Targets; 10020_2024_1001_MOESM1_ESM.docx-0-Gene_Name

Paper: PMC11600633
